Source: Rummagene, which extracts columns of genes from supplementary tables. Genes are given as human symbols even where the study used another organism, and not in the table's order.

Genes (5): FOXK2, EGFR, SLC2A1, PDCD4, CDH1
Column: biomolecules-12-00359.nxml--Unnamed_2
Caption: new evidence that circ-ITCH is closely related to the regulation of cancer cell metabolism (**Table 5**)  Target and role of circ-ITCH in tumorigenesisRelated Genes/KlothoEGFRFOXK2PDCD4CDH1GLUT1

Paper: PMC8944968
